Paper: PMC10024857
Gene lists read by software from the paper's tables and supplementary files (Rummagene). Names were converted to human gene symbols, whatever the organism studied; row order is not kept.

Column: 40478_2023_Article_1541.nxml--Antibody
Caption: Heat-induced antigen retrieval (HEIR) was completed on tissue using pre-warmed citrate buffer (Diva Decloaker (**1**)  Antibodies used during multiplex stainingP2Y12TMEM119FerritinCD45CD68Iba1GFAPPHF-1Aβ
Genes (5): CD68, GFAP, P2RY12, PTPRC, TMEM119
